Paper: PMC8819668
Gene lists read by software from the paper's tables and supplementary files (Rummagene). Names were converted to human gene symbols, whatever the organism studied; row order is not kept.

Column: Table1.xlsx-Sheet1-Unnamed_0
Caption: Click here for additional data file
Genes (11): FOXD1, GCLC, SLC7A11, MKRN3, KIF11, CELSR3, CCNE2, CBX2, MYBL2, LIN28B, FOXG1
